Paper: PMC8463528
Source: Rummagene, which extracts columns of genes from supplementary tables. Genes are given as human symbols even where the study used another organism, and not in the table's order.

Column: 41598_2021_97620_MOESM1_ESM.docx-1-Gene_symbol
Caption: from L3 to L4, 7 from L4 to L5 and 2 from L5 to **S1**  Supplementary Information
Genes (44): A2M, AGT, ANXA1, ANXA2, ANXA4, ANXA5, ANXA6, CD109, CLEC11A, CLEC3A, CLEC3B, F13A1, FGFBP2, FLG, FLG2, FRZB, HPX, HRNR, HTRA1, ITIH2, LGALS1, LGALS3, P4HA1, P4HA2, PLOD1, PLOD2, PLOD3, S100A1, S100A10, S100A4, S100A8, S100A9, SERPINA1, SERPINA3, SERPINA5, SERPINB12, SERPINE2, SERPINF1, SERPING1, SERPINH1, TGM2, TGM3, TIMP1, TIMP3

Column: 41598_2021_Article_97620.nxml--Gene_symbol
Caption: Twelve fetal proteins of interest were selected for anabolic pathways and biological processes (Table **1**)  Protein list of interestCD109P4HA1PLOD1PLOD2SERPINF1SERPINH1ANXA1ANXA2ANXA4ANXA5ANXA6LGALS1LGALS3
Genes (13): ANXA1, ANXA2, ANXA4, ANXA5, ANXA6, CD109, LGALS1, LGALS3, P4HA1, PLOD1, PLOD2, SERPINF1, SERPINH1
